Paper: PMC7881207
Source: Rummagene, which extracts columns of genes from supplementary tables. Genes are given as human symbols even where the study used another organism, and not in the table's order.

Column: 41598_2020_80735_MOESM16_ESM.xlsx-supplementary_Table_S1-Unnamed_1
Caption: data show that SASH1, STARD13, CBFA2T3, and RECK were strong TS genes (Supplementary Table **S2**)  Supplementary table S1
Genes (25): RECK FOXP1 KLK10 RASSF2 STARD13 FYRD1 EXT1 PTCH1 RHOB PIK3CA CDKN1C ARHGEF12 NBL1 CBFA2T3 LATS2 LIMD1 RAP1A APC DCC SASH1 MCC DAB2IP KCNRG GPC3 DDX5

Column: 41598_2020_80735_MOESM17_ESM.xlsx-Sheet1-Unnamed_0; 41598_2020_80735_MOESM17_ESM.xlsx-Sheet1-Unnamed_5; 41598_2020_80735_MOESM17_ESM.xlsx-Sheet1-Unnamed_10; 41598_2020_80735_MOESM17_ESM.xlsx-Sheet1-Unnamed_15
Caption: Supplementary table S2
Genes (26): EXT1 RAP1A DAB2IP RHOB ARHGEF12 LATS2 STARD13 DDX5 CBFA2T3 PTCH1 KCNRG DCC GPC3 LIMD1 MCC FOXP1 KLK10 PIK3CA CDKN1C TRIM13 SASH1 RECK NBL1 RASSF2 APC FYRD1
